Paper: PMC3303848
Source: Rummagene, which extracts columns of genes from supplementary tables. Genes are given as human symbols even where the study used another organism, and not in the table's order.

Column: pone.0033573.s005.xls-Munka1-Unnamed_4
Caption: of Chr 11 and Chr 14 (68 and 77 SNPs, respectively) for genotyping. See **Table S1**  Information on the examined SNPs. (XLS)  Click here for additional data file
Genes (52): AHNAK, ASRGL1, CCDC86, CD6, CDKN3, CGRRF1, CNIH1, DDHD1, DLGAP5, ERO1A, FERMT2, FRMD6, GCH1, GMFB, GNG2, GSTP1, LGALS3, MAPK1IP1L, MS4A1, MS4A10, MS4A12, MS4A14, MS4A15, MS4A2, MS4A3, MS4A4A, MS4A4E, MS4A5, MS4A6A, MS4A6E, MS4A7, MS4A8, NDUFV1, NID2, OOSP2, PRPF19, PTGDR, PTGDR2, PTGER2, RTRAF, SAMD4A, SCGB1A1, SCGB1D4, SLC15A3, SOCS4, STYX, TBX10, TMEM109, TMEM132A, TXNDC16, WDHD1, ZP1
